Gene lists read by software from the paper's tables and supplementary files (Rummagene). Names were converted to human gene symbols, whatever the organism studied; row order is not kept.

Genes (43): NUMB ELF2 FSTL1 TRIM44 TCIM EGFR FGFR1 ZEB2 HEMGN CXCR1 MDM2 RAC1 E2F3 MYH9 DDHD2 MAPK1 MTA2 FOXM1 AKT3 ARFGEF1 HNRNPA1 HK2 ZEB1 VEGFA ETV4 PAX6 HAS2 PDK1 IGF2BP2 GPX4 LATS1 RAB23 TMT1B FZD8 IL6 HMGB1 LIPH SOX2 LMO4 YAP1 KIF2A SLC7A11 SOX4
Column: Table2.XLSX-Sheet1-Unnamed_4
Caption: Click here for additional data file

Paper: PMC9353217
